Paper: PMC3656884
Source: Rummagene, which extracts columns of genes from supplementary tables. Genes are given as human symbols even where the study used another organism, and not in the table's order.

Column: pone.0062310.pdf-1-Growth
Genes (6): HGF FGF2 FGF7 VEGFA IGF1 EGF
